Paper: PMC13795116
Source: Rummagene, which extracts columns of genes from supplementary tables. Genes are given as human symbols even where the study used another organism, and not in the table's order.

Column: ol6c04033_si_001.pdf-3-Atom
Genes (9): C12orf57, C2, C3, C4A, C5, C6, C7, C9, SUPT20H

Column: ol6c04033_si_001.pdf-12-C4
Genes (8): BBS9, C12orf57, C4A, C5, C6, C7, PLAC8, TBL1XR1

Column: ol6c04033_si_001.pdf-12-C5
Genes (8): BBS9, C12orf57, C6, C7, C9, PLAC8, SUPT20H, TBL1XR1

Column: ol6c04033_si_001.pdf-13-C2
Genes (8): C12orf57, C3, C4A, C5, C6, C7, C9, PLAC8

Column: ol6c04033_si_001.pdf-13-O1
Genes (7): C2, C3, C4A, C5, C6, C7, C9

Column: ol6c04033_si_001.pdf-13-C1; ol6c04033_si_001.pdf-24-O2
Genes (6): C2, C3, C4A, C5, C6, C7

Column: ol6c04033_si_001.pdf-16-C2
Genes (5): C2, C3, C4A, C5, C6
